Paper: PMC11341823 (part 3 of 3)
Gene lists read by software from the paper's tables and supplementary files (Rummagene). Names were converted to human gene symbols, whatever the organism studied; row order is not kept.

Column: 41419_2024_7011_MOESM5_ESM.xlsx-EMT_genes_colonies-EMT_related_genes_upregulated_in_breast_adenocarcinoma_cell_lines_plated_at_low_density_and_treated_with_EZH2i_for_14_days_F_S1L
Genes (53): BDNF CASS4 CCL26 CEACAM1 CGA CHRD CLDN1 CLEC7A COL12A1 COL5A3 CTHRC1 DAB2 DRD1 EDIL3 EGFR ERBB4 FGF1 FGF17 FYN FZD8 GEM GPNMB ID2 IFITM1 IGFBP5 IGSF10 ITGA5 KANK1 LDLRAD4 LGR6 LIMCH1 LUM MATN2 MCTP1 NAV3 NEDD9 NOG PDGFC PLXNA4 ROBO1 SASH1 SAT1 SDCBP SERPINE2 SGK1 SLIT2 SPP1 STC1 SYNE2 TFPI2 TGFBR3 TIMP3 VEGFA

Column: 41419_2024_7011_MOESM5_ESM.xlsx-EMT_genes_colonies-Unnamed_2
Genes (44): ACTA2 APLP1 BDNF C1R CA12 CDH11 CELF2 COL1A2 COL3A1 DAPK1 DDIT4 DPYSL2 DPYSL3 E2F2 EFEMP1 EFEMP2 EFNB3 HTRA1 IL11 JUP KHDRBS3 MGP MMP1 MMP3 MVK NNMT PDE1A PDGFD PLAAT4 PPL PTGS2 PTHLH PTN SCD SELENOP SERPINE2 SLC40A1 SLPI SNTB1 SPRY1 SSBP2 TFPI2 TNC ZFPM2

Column: 41419_2024_7011_MOESM5_ESM.xlsx-EMT_genes_colonies-Unnamed_4
Genes (85): ADARB1 AMOT BASP1 BDNF CALD1 CASS4 CCL26 CDH2 CEACAM1 CEACAM6 CGA CHRD COL12A1 COL1A1 COL4A1 COL4A2 COL7A1 CSF1 CSF1R CTSH EDIL3 EPHB2 ERBB4 F7 FBN1 FMOD FN1 FRMD5 FYN GADD45B GEM GPER1 HBEGF ID2 IGFBP5 IGSF10 IL6 INSR ITGA2 ITGA5 JAG1 LAMC1 LGR6 LOXL2 LUM MAP4K4 MGP MYADM MYL9 MYLK NAV3 NEXN NNMT OSGIN1 PLOD2 PLXNA2 PMP22 RELN RGS4 SEMA4D SEMA4F SEMA5A SEMA6B SEMA6C SERPINE1 SERPINE2 SGCB SGK1 SMAD7 SNAI1 SNAI2 SOD2 SPP1 SRC STC1 TFPI2 TGFB1 TIMP1 TIMP3 TNC TNFRSF11B TNXB TP53INP1 VEGFA VEGFC

Column: 41419_2024_7011_MOESM5_ESM.xlsx-MCF7_EMT-MET_reversible-MCF-7_Reversible_genes_in_the_EMT-MET_system_F_S2C
Genes (353): A2ML1 ABCC8 ACACB ACAT2 ACSS1 ADAMTS19 ADAMTS9 ADCY1 ADCY9 ADHFE1 AGR2 AGR3 AKAP5 AKAP9 ALDH3B2 ALDH4A1 AMOT ANKRD35 ANLN ANXA6 ANXA9 APOD ARHGAP11A ARHGAP11B ARHGAP24 ARHGAP33 ARHGEF39 ASPM ASTL ATAD2 ATAD5 ATOH8 ATP2A3 ATP6V1B1 ATP6V1C2 ATP8A1 B3GALNT1 B3GALT5 BARD1 BIN2 BMP5 BMPER BNIPL BRCA1 BRCA2 C1orf226 C21orf58 C3orf70 C5 C5orf34 C9orf152 CA12 CA2 CA5B CA8 CAB39L CABCOCO1 CALCR CCDC18 CCDC74A CCNA2 CCNE2 CD82 CDH18 CDK1 CDKN2C CDKN3 CENPE CENPF CENPI CENPK CENPQ CENPU CEP55 CFAP92 CHEK2 CHPT1 CKAP2L CLEC7A CLSPN CLSTN2 CMBL COL21A1 CPAMD8 CRYBG3 CXCL12 CYP46A1 CYP4B1 DBF4 DBP DCPH1 DEGS2 DEPDC1 DGCR6 DHRS2 DIO1 DIRAS2 DLG2 DLX3 DMRT2 DOCK8 DPYSL5 DTL DUSP2 E2F2 E2F8 EFHD1 ELAPOR1 ELOVL2 EMID1 EML1 EPHA6 EPHA7 ERCC6L ESCO2 ESR1 FAM111B FAM120C FAM161B FAM234B FANCB FANCE FAT4 FBLN2 FGFR3 FMO5 FRAS1 FRAT1 FREM2 FRMD3 FUT4 FZD4 GASK1A GDPD3 GFRA1 GK GLA GMPR GPR68 GRAMD1C H2BC11 H3C8 HERC5 HEY2 HMCN1 HMGB2 HMGCLL1 HMGCS1 HMGN3 HS3ST3A1 HS3ST3B1 ID2 ID4 IDI1 IFT25 IGSF5 IL17RB IL1R1 INPP5J INSIG1 ISOC1 ITIH2 ITPR2 JADE1 JAK2 KAT2B KCNJ8 KCNK5 KCTD6 KIF11 KIF14 KIF18A KIF20B KIF23 KIF26A KIT KLHL13 KLHL4 KLK10 KLK11 KLK12 KNL1 KRT13 LDHD LRRCC1 LRRFIP2 LSS LYPD6 LYPD6B MAFB MAML2 MAP2K6 MAT1A MBNL3 MCEE MESP1 MGAT3 MKI67 MPHOSPH9 MPPED2 MROH8 MUC1 MUC16 MVK MYB MYBL1 NCAM2 NCAPG NDC80 NECAB1 NECTIN3 NEIL3 NEURL1 NOS1AP NPY1R NR4A3 NR5A2 NRG3 NUCB2 NUF2 NUSAP1 NXNL2 NXPH3 OIP5 OLFML3 P2RX2 PARD3B PBK PCLO PCP4 PDZD2 PER3 PEX11A PIF1 PIK3R1 PIP5K1B PIWIL4 PKHD1L1 PLAAT2 PLAC1 PLBD1 PLEKHG4B PLEKHS1 PLIN1 PLIN5 PLK4 POLE2 POLQ PPM1K PPP2R5A PRC1 PRODH PRR15L PZP RAB26 RAB3B RAB6C RAD51AP1 RAD54B RAMP1 RAMP3 RASGEF1B RBL1 RBM24 RERG RET RIBC2 RLN1 RLN2 RMI1 RNF144B RNF43 RPS6KA5 RTN4RL1 SCIN SELENBP1 SELENOP SFXN2 SGCG SGK1 SGK3 SGO1 SGO2 SHCBP1 SKA3 SKP2 SLC14A1 SLC1A2 SLC24A3 SLC25A30 SLC25A40 SLC27A6 SLC35A1 SLC39A6 SLC39A8 SLC47A1 SLC4A10 SLC6A3 SLC7A8 SLC9A2 SLFN5 SLIT2 SMC2 SMC4 SOCS2 SOX6 SPC25 SPDEF SPTLC3 SRGAP3 STARD13 STING1 STOX1 STS SUSD2 SYCP2 SYNDIG1 SYNPO2 SYTL4 TBC1D9 TCF19 TCHH TENM3 TENT5B TENT5C TEX14 TEX30 TICRR TMEM164 TMEM26 TMEM37 TMEM64 TMT1A TMTC1 TNFSF10 TOP2A TP73 TRANK1 TRPC6 TTK TXNDC16 UGCG UPK1A VAV3 VEPH1 VXN WDR62 WNT2B XBP1 ZGRF1 ZMAT1 ZNF367 ZWINT

Column: 41419_2024_7011_MOESM5_ESM.xlsx-MCF7_EMT-MET_reversible-Unnamed_2
Genes (742): ABCA1 ABCA4 ABCC3 ABCG1 ABLIM1 ABTB3 ACHE ACOT11 ACOX1 ACOX3 ACP6 ACTG1 ACTN1 ADA ADAM12 ADAM19 ADAMTS15 ADAMTS6 ADAMTS7 ADCY7 ADGRA3 ADGRE2 ADGRF4 ADGRG1 ADM ADORA1 AFAP1L2 AHNAK2 AK4 AKAP12 AKR1B10 ALDH1A3 ALDH3B1 ALOXE3 ALS2CL AMPD2 ANGPTL4 ANKRD13B ANO6 ANOS1 ANXA2 ANXA8L1 APBB2 AQP3 ARAP3 AREG ARHGAP26 ARHGAP29 ARHGAP30 ARHGDIB ARHGEF18 ARID5A ASIC3 ASNS ASPHD2 ASPNAT ATG9B ATOSB B3GNT3 B4GALT1 B4GALT4 BAIAP2L1 BCAR3 BEAN1 BHLHE40 BIK BMERB1 BMF BMP1 BOK BRSK1 BST2 C11orf86 C1QL4 C1orf116 C8orf58 CA4 CACNG6 CACNG8 CADM4 CALB2 CALHM3 CALY CAMK1D CAMKK1 CAPN12 CAPN13 CAPN2 CAPN8 CARD10 CASK CASP14 CATSPER1 CBARP CBFA2T3 CBS CCDC40 CCDC83 CCR1 CD109 CD151 CD163L1 CD59 CDC14B CDC34 CDC42EP3 CDK5R1 CDKN2A CDKN2B CEACAM1 CEACAM19 CEACAM5 CEACAM6 CEMIP CENPV CERK CERS1 CFAP251 CHAC1 CIB1 CISH CLCF1 CLDN1 CLDN9 CLIP2 CLSTN3 CLTB CMTM3 CMTM8 CNKSR3 CNN2 COL4A3 COL4A4 COL4A5 COL4A6 COL5A1 COL5A2 CORO1A CORO2B COTL1 COXFA4L3 CPE CPNE4 CPNE5 CPZ CRCT1 CREG2 CRLF1 CROT CSGALNACT1 CST1 CST6 CTSE CTSH CYP24A1 CYSRT1 DAPP1 DBN1 DDIT4 DHRS3 DHX32 DIO2 DIO3 DIRAS1 DLL4 DMBX1 DNAH5 DNAJC18 DNAJC22 DNER DNM3 DOCK3 DOCK4 DOCK5 DPCD DRC2 DSC2 DSCAML1 DUSP6 E2F5 ECEL1 EDN2 EGFR ELK3 ELL2 EMP3 ENC1 EPAS1 EPHB2 EPHB6 ERRFI1 ETNK2 ETS2 ETV4 ETV5 EXOSC7 EYA2 F2R F3 FABP6 FAM131B FAM13A FAM174B FAM227A FAM89B FANK1 FAT1 FBLIM1 FBXL2 FBXO32 FBXW10B FCRLB FERMT1 FGD5 FGD6 FGFR1 FHL2 FHL3 FHOD1 FHOD3 FIBCD1 FJX1 FKBP7 FLNA FMNL2 FN1 FNDC3B FOXO1 FPR3 FRMD6 FRY FSCN1 FSCN2 FSD1 FSTL3 FSTL4 FURIN FXYD4 FXYD5 FYN GABARAPL1 GABBR2 GABRP GAL GAL3ST4 GALNT10 GALNT18 GALNT2 GFPT2 GIPR GJA1 GJB2 GJB3 GJB4 GJB5 GLI2 GLIS3 GLP2R GMIP GOLGA7B GOLT1A GPC2 GPR157 GPR161 GPR78 GPR87 GRAMD1A GRB10 GRIN2D GSTM1 GSTM2 GSTM4 HAPLN3 HBEGF HCN2 HCN4 HDX HEY1 HLA-DQB1 HMGA1 HMGA2 HOMER3 HPGD HS6ST2 HSPG2 ICAM1 IDS IFIT1 IFNGR2 IGF2 IGF2BP1 IGFBP3 IGFBP5 IGSF9B IL11 IL18 IL18BP IL22RA1 IL23A IL32 IL36RN IL4R INAVA INPP4B IQCJ-SCHIP1 IRAK2 ITGA2 ITGA3 ITGA5 ITGAM ITGAV ITGB1 ITGB2 ITGB3 ITGB5 ITGB6 ITGB8 ITPR1 IVL JCAD JPH2 JPT1 KCNF1 KCNMA1 KCNN4 KCTD11 KDM6B KIAA1549L KIF3C KISS1 KLF13 KLF7 KLK6 KPNA7 KRT16 KRT6A KRT7 KRT80 KRT81 KRT83 KRT86 L3MBTL3 LAMB3 LAMC2 LARP6 LAT2 LCOR LDB3 LDHA LDLRAD4 LFNG LGALS1 LIF LIMD2 LIMK1 LIPG LIPK LMBR1L LMCD1 LMO1 LMTK3 LONRF3 LOX LOXL1 LOXL2 LPAR6 LPCAT2 LRP1 LRP12 LRRC4 LRRC8C LRRN2 LTBP2 LTBP3 LXN LY6D LYPD1 LYPLA2 LYSMD4 LYST MACC1 MAF MAFF MALL MAP1B MAP4K4 MAP7D2 MAPK13 MAPRE3 MARCKS MARCKSL1 MAST1 MATN3 MEAK7 METTL17 MEX3A MEX3B MFGE8 MFNG MFSD1 MFSD2A MGP MICAL1 MICAL2 MLXIP MMD MMP11 MMP13 MMP9 MPZL2 MRC2 MSI1 MSMB MST1R MTAP MTHFD1L MUC5AC MYADM MYEOV MYH15 MYO10 MYO1B MYO1E MYO7A MYPN N4BP3 NABP1 NAV2 NCCRP1 NCF2 NDRG4 NEBL NECTIN4 NEDD9 NES NFE2L3 NFKB2 NFKBIZ NGEF NHS NOCT NOG NOVA2 NPM3 NR1D1 NR2F1 NRP1 NRP2 NT5DC2 NTN4 NUAK1 NUAK2 OCIAD2 ODAD1 OLFM2 OR51E1 ORAI2 OTUB2 P2RY2 P2RY6 PADI1 PADI2 PADI3 PALD1 PALLD PAM PBXIP1 PC PCBP4 PCDH1 PCED1B PDE9A PDGFB PDLIM7 PDZD7 PEAR1 PFKFB3 PFKP PGM1 PGM2L1 PHETA1 PHLDA2 PHLDB1 PHLDB2 PID1 PIERCE2 PIEZO1 PITPNM1 PKIA PKIG PLA2G10 PLA2G2F PLAUR PLEK2 PLEKHA4 PLEKHG1 PLEKHG3 PLEKHN1 PLEKHO1 PLIN2 PLK3 PLOD2 PLOD3 PLPPR3 PLXNA2 PLXNA4 PMEPA1 PNMA2 PNP PNPLA1 POLD4 POMT2 PPARG PPP1R14B PPP1R18 PRKCA PRKD1 PRNP PROCR PROSER2 PRR29 PTGER2 PTGES PTGS1 PTHLH PTK2B PTK6 PTPRB PTPRE PTPRK PXDN PYGL QPCT QSOX1 RAET1G RAET1L RAI14 RASD2 RASGEF1A RASGRF1 RASGRP1 RASSF2 RBP4 RCOR2 RDH16 RELB RGL1 RHOBTB2 RHOD RHOF RIMS4 RIN1 RIPK4 RMND5B RND1 RNF121 RNF122 RNF223 RPS17 RTKN RTL1 RTL8C S100A10 S100A11 S100A13 S100A14 S100A16 S100A2 S100A3 S100A4 S100A6 S100A9 S100P SACK1A SAMD4A SBK1 SCG2 SCHIP1 SCNN1B SCNN1G SDCBP2 SEC14L2 SEL1L3 SEMA4B SEMA5B SEMA7A SERPINA3 SERPINB5 SERPINB8 SERPINE1 SERPINE2 SERPINH1 SFXN3 SH2D3A SH3BGRL3 SH3BP2 SH3GL3 SH3KBP1 SH3PXD2A SH3PXD2B SHB SHC2 SHC4 SIM2 SIPA1 SKIL SLC12A8 SLC28A1 SLC29A4 SLC2A12 SLC31A2 SLC35F2 SLC37A2 SLC39A2 SLC44A3 SLC45A1 SLC45A3 SLC4A7 SLC6A16 SLC7A11 SLC7A5 SLC9A7 SLCO2A1 SLITRK6 SLX9 SMAD3 SMOX SMPD3 SNCG SORCS2 SOX4 SOX8 SOX9 SPECC1 SPMAP2 SPNS2 SPOCD1 SPOCK1 SPRED1 SPRY4 SPSB1 SPTB SPTBN1 SRPX2 ST3GAL1 STAMBPL1 STAP2 STAT4 STK10 STK38L STON2 STRA6 STUM STX1A SYT12 SYT13 TANC2 TBC1D16 TCIM TCP11L2 TEAD2 TES TFPI TGFB1 TGFBI TGM2 THBS1 TIAM2 TIMP2 TIMP3 TIMP4 TM4SF19 TMBIM1 TMC7 TMEM139 TMEM255B TMEM40 TMEM45A TMEM45B TMEM63C TMPRSS11E TMPRSS4 TMPRSS6 TMSB10 TNFAIP2 TNFAIP3 TNFAIP8 TNFRSF21 TNIK TNS4 TNXB TOX2 TP53I3 TP53INP2 TP63 TPD52 TPST1 TRIB2 TRIM16 TRIM29 TRIM31 TRIM47 TRIM6 TRIO TRNP1 TSHZ3 TSKU TTC9 TTYH3 TUBA1A TUBA4A TUBB2A TUBB3 TUBB6 UACA UBASH3B ULK1 UNC13D UPP1 USP2 VANGL2 VASN VAT1 VEGFA VGLL1 VGLL3 VSIG1 VSIG10L WNT3 WWC2 ZDHHC3 ZDHHC9 ZFHX2 ZFP36L1 ZNF175 ZNF286A ZNF358 ZNF365 ZNF532 ZSCAN2 ZSWIM4 ZYX

Column: 41419_2024_7011_MOESM5_ESM.xlsx-EMT-MET_genes_EZH2i_responsive-MCF-7_Reversible_genes_in_the_EMT-MET_system_thar_are_responsive_to_EZH2i_F_2C
Genes (373): ABCA1 ABCG1 ABTB3 ACHE ACOT11 ACTN1 ADAMTS15 ADAMTS6 ADAMTS7 ADCY7 ADGRE2 ADGRF4 ADGRG1 ADM AHNAK2 AK4 AKAP12 AKR1B10 ALDH1A3 ALOXE3 ALS2CL AMPD2 ANGPTL4 ANOS1 ANXA2 ANXA8L1 AQP3 AREG ARHGAP29 ARHGAP30 ARHGEF18 ARID5A ASPHD2 ASPNAT ATG9B ATOSB B3GNT3 B4GALT1 B4GALT4 BAIAP2L1 BCAR3 BHLHE40 BMP1 BOK C1orf116 CADM4 CALB2 CAMK1D CAPN2 CASK CD109 CD151 CD59 CD82 CDC42EP3 CDKN2B CEACAM1 CEACAM5 CEACAM6 CEMIP CLDN1 CLIP2 CLTB CMTM3 CNN2 COL4A5 COL4A6 COL5A1 CORO2B COTL1 COXFA4L3 CPE CPNE4 CREG2 CRLF1 CYP24A1 DAPP1 DBN1 DDIT4 DHRS3 DIO2 DIO3 DNER DSC2 DUSP6 EGFR ELK3 ELL2 ENC1 EPAS1 EPHB2 EPHB6 ETS2 F2R F3 FAM131B FAM13A FAM89B FAT1 FBLIM1 FERMT1 FGFR1 FGFR3 FHL2 FHOD3 FIBCD1 FJX1 FMNL2 FN1 FNDC3B FPR3 FRMD6 FSCN1 FSTL3 FURIN FYN GABRP GAL GALNT18 GALNT2 GIPR GJA1 GJB2 GJB3 GJB4 GJB5 GPR157 GPR87 GRB10 GSTM1 GSTM2 GSTM4 HCN4 HEY1 HMGA2 HMGCS1 HOMER3 HPGD HS6ST2 IDI1 IGF2 IGFBP3 IL11 IL4R INAVA IQCJ-SCHIP1 ITGA2 ITGA3 ITGA5 ITGAV ITGB1 ITGB6 ITGB8 ITPR1 IVL KCNMA1 KCNN4 KCTD11 KDM6B KIAA1549L KIF3C KLF13 KLK6 KPNA7 KRT13 KRT16 KRT6A KRT81 KRT86 LAMB3 LAMC2 LARP6 LDHA LGALS1 LIF LIMD2 LIPG LMTK3 LOX LOXL2 LPCAT2 LRP1 LRP12 LRRC8C LRRN2 LSS LTBP2 LY6D LYPLA2 LYST MACC1 MAF MALL MAP1B MAP4K4 MAPRE3 MARCKS MARCKSL1 MAST1 MEAK7 MFSD1 MICAL1 MLXIP MMP13 MPZL2 MRC2 MVK MYADM MYEOV MYO10 MYO7A NABP1 NDRG4 NECTIN4 NES NHS NOVA2 NR2F1 NTN4 NUAK1 OCIAD2 OLFM2 OR51E1 P2RY2 PADI1 PADI2 PALD1 PAM PCBP4 PCDH1 PDE9A PDGFB PDLIM7 PHETA1 PHLDA2 PHLDB1 PHLDB2 PID1 PIEZO1 PITPNM1 PKIA PLA2G2F PLEK2 PLEKHG1 PLEKHG3 PLEKHN1 PLIN2 PLK3 PLOD2 PLOD3 PMEPA1 PNMA2 PPP1R14B PRKCA PRNP PROCR PTGES PTHLH PTK2B PTPRB PXDN PYGL QSOX1 RAET1G RAI14 RHOBTB2 RHOF RIMS4 RIN1 RIPK4 RND1 RNF223 RTKN RTL8C S100A10 S100A11 S100A14 S100A16 S100A2 S100A3 S100A6 S100A9 S100P SACK1A SBK1 SDCBP2 SEC14L2 SEMA4B SEMA7A SERPINB5 SERPINE1 SERPINE2 SERPINH1 SH2D3A SH3BGRL3 SH3BP2 SH3GL3 SH3KBP1 SH3PXD2A SH3PXD2B SHB SHC2 SLC29A4 SLC2A12 SLC37A2 SLC44A3 SLC45A3 SLC4A7 SLC7A5 SLC7A8 SLC9A7 SLITRK6 SMOX SORCS2 SOX8 SOX9 SPMAP2 SPNS2 SPOCD1 SPOCK1 SPRY4 SPSB1 SPTBN1 ST3GAL1 STK10 STK38L STON2 STUM STX1A SYT13 TCIM TES TGFB1 TIAM2 TIMP2 TIMP3 TM4SF19 TMBIM1 TMC7 TMEM40 TMEM45A TMEM45B TMEM63C TMPRSS4 TMSB10 TNFRSF21 TNIK TNS4 TP53I3 TP53INP2 TP63 TPST1 TRIB2 TRIM29 TRNP1 TSKU TTC9 TTYH3 TUBA1A TUBA4A TUBB2A TUBB3 TUBB6 UBASH3B UNC13D VASN VAT1 VEGFA VGLL3 ZDHHC3 ZNF175 ZNF365 ZYX

Column: 41419_2024_7011_MOESM5_ESM.xlsx-EMT-MET_genes_EZH2i_responsive-Unnamed_2
Genes (78): ABCA4 ACHE ADORA1 AKR1B10 ALDH1A3 ANXA8L1 ATG9B C1orf116 CDC42EP3 CEACAM1 CEACAM5 CEACAM6 CEMIP CLDN1 CPNE4 CRCT1 CST6 CYP24A1 DHRS3 DIO2 DNER EPAS1 EPHB6 FAT1 FBXW10B FGD5 FHL2 FPR3 GABRP GJA1 GJB4 GPR78 GSTM1 HDX HMGA2 IGFBP3 IVL JPH2 KIAA1549L KRT13 KRT6A LIPG LOX MAF MAP7D2 MARCKS MMP13 NR2F1 NTN4 OR51E1 PADI1 PADI2 PADI3 PHLDB2 PID1 PLA2G2F PTPRB PZP RAI14 RIPK4 SEMA5B SERPINB5 SERPINE1 SLC37A2 SMPD3 SOX9 SPNS2 SPOCK1 SPRY4 STUM TIMP3 TMEM40 TNIK TP63 TRIB2 TRIM31 VGLL3 ZNF175

Column: 41419_2024_7011_MOESM5_ESM.xlsx-EMT-MET_genes_EZH2i_responsive-Unnamed_4
Genes (201): ABCA1 ABCG1 ABTB3 ACOT11 ADAM19 ADAMTS7 ADCY7 ADGRE2 ADGRF4 ADM AHNAK2 AK4 ALDH3B1 ALDH3B2 ALS2CL ANGPTL4 ANOS1 AQP3 AREG ARHGAP26 ARHGAP30 ARID5A B3GNT3 B4GALT1 B4GALT4 BHLHE40 CAPN13 CCDC40 CD109 CD163L1 CLIP2 COL4A6 COTL1 COXFA4L3 CREG2 CRYBG3 CSGALNACT1 CST1 CTSH CYP4B1 DAPP1 DHRS2 DNAH5 DOCK3 DOCK4 DSC2 DSCAML1 EDN2 EGFR ETV4 ETV5 F2R F3 FAM13A FAM174B FAT4 FBXO32 FCRLB FERMT1 FHOD3 FMNL2 FN1 FNDC3B FSCN1 FSTL3 FSTL4 FURIN FYN GABBR2 GALNT18 GJB5 GSTM2 GSTM4 HCN4 HEY1 HLA-DQB1 HPGD HS6ST2 HSPG2 IGF2 IQCJ-SCHIP1 ITGA2 ITGB6 ITPR1 KCNMA1 KLF13 KLF7 KLK6 KRT16 KRT7 KRT81 L3MBTL3 LAMB3 LAMC2 LIMD2 LOXL2 LRP1 LRP12 LRRN2 LTBP2 LXN LYST MALL MPZL2 MRC2 MUC5AC MYEOV N4BP3 NABP1 NAV2 NDRG4 NECTIN4 NHS NRP2 OLFM2 P2RY2 PALD1 PDZD7 PFKFB3 PITPNM1 PLEKHG1 PLEKHN1 PLEKHS1 PLIN1 PLK3 PMEPA1 PNMA2 PPARG PRKD1 PRR29 PTGES PTK2B PTK6 PXDN PYGL QPCT QSOX1 RAB26 RAET1G RAET1L RASGRP1 RGL1 RHOBTB2 RND1 RNF223 S100A9 S100P SACK1A SCNN1B SCNN1G SDCBP2 SEC14L2 SEMA7A SERPINE2 SGCG SH3GL3 SH3PXD2A SLC28A1 SLC29A4 SLC2A12 SLC39A2 SLC45A3 SLC7A5 SLITRK6 SNCG SPOCD1 SPTLC3 SRGAP3 ST3GAL1 STON2 STRA6 SYT12 TCIM TCP11L2 TGFBI TGM2 TIMP2 TMBIM1 TMC7 TMEM139 TMEM45A TMEM45B TMEM63C TMPRSS4 TNFAIP2 TNFRSF21 TNS4 TP53INP2 TRIM16 TSKU TTC9 TUBA4A TUBB3 UBASH3B UPK1A UPP1 VEGFA VGLL1 ZFHX2 ZFP36L1 ZNF365

Column: 41419_2024_7011_MOESM5_ESM.xlsx-EMT-MET_genes_EZH2i_responsive-Unnamed_8
Genes (458): ABCA1 ABCA4 ABCG1 ABTB3 ACHE ACOT11 ACTN1 ADAM19 ADAMTS15 ADAMTS6 ADAMTS7 ADCY7 ADGRE2 ADGRF4 ADGRG1 ADM ADORA1 AHNAK2 AK4 AKAP12 AKR1B10 ALDH1A3 ALDH3B1 ALDH3B2 ALOXE3 ALS2CL AMPD2 ANGPTL4 ANOS1 ANXA2 ANXA8L1 AQP3 AREG ARHGAP26 ARHGAP29 ARHGAP30 ARHGEF18 ARID5A ASPHD2 ASPNAT ATG9B ATOSB B3GNT3 B4GALT1 B4GALT4 BAIAP2L1 BCAR3 BHLHE40 BMP1 BOK C1orf116 CADM4 CALB2 CAMK1D CAPN13 CAPN2 CASK CCDC40 CD109 CD151 CD163L1 CD59 CD82 CDC42EP3 CDKN2B CEACAM1 CEACAM5 CEACAM6 CEMIP CLDN1 CLIP2 CLTB CMTM3 CNN2 COL4A5 COL4A6 COL5A1 CORO2B COTL1 COXFA4L3 CPE CPNE4 CRCT1 CREG2 CRLF1 CRYBG3 CSGALNACT1 CST1 CST6 CTSH CYP24A1 CYP4B1 DAPP1 DBN1 DDIT4 DHRS2 DHRS3 DIO2 DIO3 DNAH5 DNER DOCK3 DOCK4 DSC2 DSCAML1 DUSP6 EDN2 EGFR ELK3 ELL2 ENC1 EPAS1 EPHB2 EPHB6 ETS2 ETV4 ETV5 F2R F3 FAM131B FAM13A FAM174B FAM89B FAT1 FAT4 FBLIM1 FBXO32 FBXW10B FCRLB FERMT1 FGD5 FGFR1 FGFR3 FHL2 FHOD3 FIBCD1 FJX1 FMNL2 FN1 FNDC3B FPR3 FRMD6 FSCN1 FSTL3 FSTL4 FURIN FYN GABBR2 GABRP GAL GALNT18 GALNT2 GIPR GJA1 GJB2 GJB3 GJB4 GJB5 GPR157 GPR78 GPR87 GRB10 GSTM1 GSTM2 GSTM4 HCN4 HDX HEY1 HLA-DQB1 HMGA2 HMGCS1 HOMER3 HPGD HS6ST2 HSPG2 IDI1 IGF2 IGFBP3 IL11 IL4R INAVA IQCJ-SCHIP1 ITGA2 ITGA3 ITGA5 ITGAV ITGB1 ITGB6 ITGB8 ITPR1 IVL JPH2 KCNMA1 KCNN4 KCTD11 KDM6B KIAA1549L KIF3C KLF13 KLF7 KLK6 KPNA7 KRT13 KRT16 KRT6A KRT7 KRT81 KRT86 L3MBTL3 LAMB3 LAMC2 LARP6 LDHA LGALS1 LIF LIMD2 LIPG LMTK3 LOX LOXL2 LPCAT2 LRP1 LRP12 LRRC8C LRRN2 LSS LTBP2 LXN LY6D LYPLA2 LYST MACC1 MAF MALL MAP1B MAP4K4 MAP7D2 MAPRE3 MARCKS MARCKSL1 MAST1 MEAK7 MFSD1 MICAL1 MLXIP MMP13 MPZL2 MRC2 MUC5AC MVK MYADM MYEOV MYO10 MYO7A N4BP3 NABP1 NAV2 NDRG4 NECTIN4 NES NHS NOVA2 NR2F1 NRP2 NTN4 NUAK1 OCIAD2 OLFM2 OR51E1 P2RY2 PADI1 PADI2 PADI3 PALD1 PAM PCBP4 PCDH1 PDE9A PDGFB PDLIM7 PDZD7 PFKFB3 PHETA1 PHLDA2 PHLDB1 PHLDB2 PID1 PIEZO1 PITPNM1 PKIA PLA2G2F PLEK2 PLEKHG1 PLEKHG3 PLEKHN1 PLEKHS1 PLIN1 PLIN2 PLK3 PLOD2 PLOD3 PMEPA1 PNMA2 PPARG PPP1R14B PRKCA PRKD1 PRNP PROCR PRR29 PTGES PTHLH PTK2B PTK6 PTPRB PXDN PYGL PZP QPCT QSOX1 RAB26 RAET1G RAET1L RAI14 RASGRP1 RGL1 RHOBTB2 RHOF RIMS4 RIN1 RIPK4 RND1 RNF223 RTKN RTL8C S100A10 S100A11 S100A14 S100A16 S100A2 S100A3 S100A6 S100A9 S100P SACK1A SBK1 SCNN1B SCNN1G SDCBP2 SEC14L2 SEMA4B SEMA5B SEMA7A SERPINB5 SERPINE1 SERPINE2 SERPINH1 SGCG SH2D3A SH3BGRL3 SH3BP2 SH3GL3 SH3KBP1 SH3PXD2A SH3PXD2B SHB SHC2 SLC28A1 SLC29A4 SLC2A12 SLC37A2 SLC39A2 SLC44A3 SLC45A3 SLC4A7 SLC7A5 SLC7A8 SLC9A7 SLITRK6 SMOX SMPD3 SNCG SORCS2 SOX8 SOX9 SPMAP2 SPNS2 SPOCD1 SPOCK1 SPRY4 SPSB1 SPTBN1 SPTLC3 SRGAP3 ST3GAL1 STK10 STK38L STON2 STRA6 STUM STX1A SYT12 SYT13 TCIM TCP11L2 TES TGFB1 TGFBI TGM2 TIAM2 TIMP2 TIMP3 TM4SF19 TMBIM1 TMC7 TMEM139 TMEM40 TMEM45A TMEM45B TMEM63C TMPRSS4 TMSB10 TNFAIP2 TNFRSF21 TNIK TNS4 TP53I3 TP53INP2 TP63 TPST1 TRIB2 TRIM16 TRIM29 TRIM31 TRNP1 TSKU TTC9 TTYH3 TUBA1A TUBA4A TUBB2A TUBB3 TUBB6 UBASH3B UNC13D UPK1A UPP1 VASN VAT1 VEGFA VGLL1 VGLL3 ZDHHC3 ZFHX2 ZFP36L1 ZNF175 ZNF365 ZYX

Column: 41419_2024_7011_MOESM5_ESM.xlsx-Cluster_I_II_III_EMT_genes-Genes_from_the_Cluster_I_II_III_that_are_classified_as_EMT_F_2D
Genes (33): AREG BMP1 CD59 COL5A1 CRLF1 FN1 FSTL3 GJA1 IGFBP3 ITGA2 ITGA5 ITGAV ITGB1 LAMC2 LGALS1 LOX LOXL2 LRP1 PLOD2 PLOD3 PMEPA1 PTHLH QSOX1 SERPINE1 SERPINE2 SERPINH1 SGCG SPOCK1 TGFB1 TGFBI TGM2 TIMP3 VEGFA
